Paper: PMC11032008
Source: Rummagene, which extracts columns of genes from supplementary tables. Genes are given as human symbols even where the study used another organism, and not in the table's order.

Column: sj-docx-2-tpp-10.1177_20451253241243292.docx-1-to; sj-docx-2-tpp-10.1177_20451253241243292.docx-3-from; sj-docx-2-tpp-10.1177_20451253241243292.docx-3-from_1
Genes (5): DIO2, ACKR2, CENPX, MAB21L3, UBA7
